Paper: PMC13557450
Gene lists read by software from the paper's tables and supplementary files (Rummagene). Names were converted to human gene symbols, whatever the organism studied; row order is not kept.

Column: Supplementaryfile1.docx-0-Genes; Supplementaryfile1.docx-0-Forward; Supplementaryfile2.docx-0-Genes; Supplementaryfile2.docx-0-Forward
Genes (5): SLC7A11, SLC3A2, GAPDH, GPX4, TP53INP1
